Paper: PMC4462605
Gene lists read by software from the paper's tables and supplementary files (Rummagene). Names were converted to human gene symbols, whatever the organism studied; row order is not kept.

Column: tp201542a.nxml--Unnamed_4
Caption: **Table 2**  The most strongly associated single-nucleotide polymorphisms in each of the genome-wide association analyses: prion+ vs controls and prion+ vs prion− for each of three psychiatric/behavioural phenotypesHCG26GALNTL4LOC100505817LOC100507537AGKPIWIL4SNCAIPSORL1FLRT3ANK3COL4A1LOC100506433SLC44A1C6orf223LOC389705
Genes (12): ANK3, CCND2, GNL3, H2BC11, NCAN, NOTCH4, NRGN, PBRM1, PGBD1, PRNP, PRSS16, TCF4

Column: tp201542a.nxml--Closest_gene_ref_seq
Genes (9): AGK, ANK3, COL4A1, FLRT3, GALNT18, PIWIL4, SLC44A1, SNCAIP, SORL1
